Paper: PMC13530430
Source: Rummagene, which extracts columns of genes from supplementary tables. Genes are given as human symbols even where the study used another organism, and not in the table's order.

Column: v1.xml-TABLE_2-Gene; v1.xml-TABLE_3-Gene; DataSheet1.docx-0-Gene; DataSheet1.docx-1-Panel_A_Gene_Recurrence_After_Excluding_GSE214537
Genes (12): ARSD, CLK1, DNAJB4, KLF5, MXI1, PBX1, PNP, RGS2, SAT1, SKIL, USP11, XBP1

Column: DataSheet1.docx-4-Gene
Genes (10): ARSD, CLK1, DNAJB4, KLF5, MXI1, PBX1, SAT1, SKIL, USP11, XBP1
